Paper: PMC10290322
Source: Rummagene, which extracts columns of genes from supplementary tables. Genes are given as human symbols even where the study used another organism, and not in the table's order.

Column: 13008_2023_92_MOESM8_ESM.xlsx-TCGA_high_low_sig-SYMBOL; 13008_2023_92_MOESM4_ESM.xlsx-AL390755_1_correlation-mRNAs; 13008_2023_92_MOESM5_ESM.xlsx-FLJ16779_correlation-mRNAs
Caption: To further reveal the potential function of prognostic lncRNAs, we first screened 6**8**  Additional file 8. Risk score-related differentially expressed genes between high- and low-risk groups
Genes (680): SLC43A3, SUSD5, DDN, HLA-DQA2, CCL2, TGIF1, MAPK8IP2, CAVIN1, SCD, FAIM2, LHFPL3, FGFRL1, PLPPR1, RBP1, OAS1, KIF21B, S100A8, HLA-DOA, IL1RAP, HLA-DQA1, SSTR1, KIF1A, DPY19L1, NALF1, ASF1B, HOXA5, CPQ, SNX22, SLC11A1, KLHL32, TF, RAB32, SULF2, GRIA4, FERMT1, TMEM151B, CD248, HLA-DRB1, SHD, ADGRE5, FTL, CAMK2A, LRIG1, CACNG2, PINLYP, FCHSD2, FBXO17, ANXA1, SCN3A, STEAP3, LUM, TMEM106C, ADM, RHOJ, MFAP4, TCEA3, ZNF488, FKBP9, MEOX2, TEAD3, EMILIN3, RASGRF1, PYGL, SOD2, C1S, AQP5, PTPRT, LY96, PLA2G2A, CELF5, FAM110B, PI3, MOBP, LDHA, COL3A1, MYL12A, SLN, NECAB2, PLSCR1, CD93, ASIC4, PCOLCE, DMRTA2, IFITM10, NPPA, FUCA2, PSD, SNCB, TEAD2, MMP14, NRSN1, TMEM179, KIF5A, CTTNBP2, SOCS3, RASL10A, FAM163B, SERPING1, FKBP10, CPLX1, TNFAIP6, SERPINE1, LMTK1, CA2, SPINK8, HLA-DQB1, DSCAM, MAP2, RUNDC3A, LOXL2, TMEM176B, FAM133A, MT1M, MYH7, PLEKHA4, LIMS2, RASGEF1C, CDC20, TYMP, AMER2, MYBL2, FABP7, CD44, CBR1, TEF, SCN3B, MAPT, VIPR2, SFRP4, MEST, NET1, SOD3, FAM222A, DISP3, HLA-A, RGS11, S100A3, ACTL6B, EHD2, TK1, TLCD3B, RAB36, GPX8, CKS2, VIM, RTN1, SLITRK1, LGALS3, KIF4A, AMOTL2, PHACTR3, CAV1, FCGR3A, CEBPD, ICAM1, NAMPT, GAP43, ETNPPL, S100A6, CRY2, SH3GL2, IGFBP5, DUSP5, ZDHHC22, CNTN1, STAC, TJP2, CMTM5, SLC6A1, C1R, IQGAP2, HSPB1, SELL, PLAUR, CD38, FBLN5, ELFN2, PBK, CUX2, SSTR2, SFRP2, ITGA5, KIAA0040, NKAIN4, TUBA1C, TCEAL2, SPTBN2, PLP1, SERPINA5, SPRY4, RAB42, IFI6, GNG5, GALNT13, INA, IGF2BP2, PCDH15, QNG1, NRXN1, UNC13A, PLPPR3, GRIK2, IBSP, FAM20C, TOP2A, CHI3L1, EMILIN1, OLIG1, GPR158, RCOR2, PRLHR, BST2, TUBB4A, MAP1LC3C, SCG3, EFEMP1, WNT7B, PTGFRN, PLP2, OMG, LOXL1, TMBIM1, SEZ6L, CRLF1, TAGLN, BGN, ALDOC, SLCO1A2, WEE1, COL4A1, DLL1, SLC1A4, PDE2A, UNC5A, GPNMB, KCNIP2, PDGFA, SHISA7, CFI, LRATD2, CALCRL, IGFBP3, L1CAM, ACTN1, KLHDC8A, RAP2A, COL5A1, CSDC2, HILPDA, BRINP1, TMSB10, GLUD1, GABRG2, OSMR, SPRY2, COL1A1, EPHB1, GABRG1, ARL4C, HLA-DMB, SHISAL1, DEPP1, NSG2, LCNL1, MBP, LUZP2, MT1E, CD163, DDIT4L, SLC22A6, CA10, MDK, ENHO, HLA-DRB5, RAPGEF4, SNCG, SERPINH1, PDZD4, TPPP, MGP, VSTM2A, ARAP3, IGFBP7, CXCL10, NALCN, EPCIP, NTRK2, GALNT9, RTP5, SMIM45, ABCC8, HPCAL4, VAT1L, NGFR, PLIN2, SYT4, DLGAP1, TOX, DCX, TNFRSF12A, SRPX2, GNAL, MAOB, XKR8, CXCL14, SMIM18, NUSAP1, GBP1, STOX1, TNFRSF19, SPRY1, SNAP25, FMOD, TM4SF1, HLA-B, RPL39L, APOBEC3C, RNASE2, MSN, VASN, KDELR3, FUT9, PPP2R2C, ALOX5AP, LHFPL4, UPP1, VEGFA, EVA1C, IFITM3, ARSD, ABCC3, FA2H, BIRC5, CD14, MEGF11, SPOCD1, IQGAP1, LASP1NB, FXYD6, HSPB6, GRIA2, C14orf132, ATP8A1, EMILIN2, LSP1, CDCA8, CD151, RGS16, MSR1, S100A11, SNAP91, TMEFF2, CRTAC1, UGT8, LAMC1, TMT1B, KCNN3, ESM1, CP, GNG12, SMOC1, HMX1, FAM114A1, PDPN, HMOX1, MN1, PID1, TMEM176A, PTX3, NRG3, CXCL8, NIBAN1, KCNJ11, H2BC12, KCNQ2, BTBD17, SYN1, EN1, FGF12, S100A10, COL6A2, PDLIM1, TRIP6, HOPX, DSCAML1, TYROBP, TPM4, FBLIM1, GDAP1L1, S100A9, MS4A6A, PACSIN1, TNC, CA3, PSRC1, SCRT1, SLC17A7, PPM1L, LYZ, FCGR2A, CYTL1, SLC2A10, CPLX2, TYMS, KCNE4, POSTN, EVA1B, EEPD1, IL13RA2, FCGBP, ANGPT2, ATP6V1G2, MRC2, C1RL, ACTA2, BASP1, MARVELD1, EMP3, DPYD, TMSB4X, CARD16, VSTM2B, LTF, SVOP, RAB34, RIPPLY2, SEPTIN3, TAGLN2, LAMB1, NKD1, CNTN3, MCUB, HLA-DPA1, CDKN2C, HOXC10, KIF2C, FLRT1, GDF15, NMNAT2, CD74, ALDH5A1, COL1A2, TSTD1, SPHKAP, CNTNAP2, SEL1L3, ADAM12, CALU, FBLL1, SEC61G, MAP3K7CL, TUBB6, ITGA3, S100A13, TGFB2, ISG15, JPH4, TNR, ST8SIA3, USH1C, GABRA3, MCAM, LRRN4CL, COL5A2, CDH20, FAM181A, MMD2, ITGA7, ADGRV1, TMEM158, ATP1A3, CASKIN1, RDH10, MYD88, CDK5R1, C3, CHI3L2, FN1, MMP9, SMIM3, THBS1, SLC25A48, HRH3, CHGB, GNAO1, SLIT1, ADGRB1, PDIA4, FBLN1, VAV3, HES6, FOXJ1, NDRG2, GABRB3, NXPH1, NTN4, NAP1L3, ADCYAP1R1, AEBP1, RHBDL3, S100A4, PLAT, NNMT, FSTL1, HIPK2, BCAT1, PRSS35, TNFRSF11B, GPR17, PKIB, HOXB7, GABBR1, EMP1, CAPG, NEU4, LINGO1, ADGRB3, HIP1R, SOX8, CD58, C1QB, LIF, EYA1, RPRM, KLRC2, UBE2C, ARC, NTNG2, TMEM100, CD63, VEPH1, SAA1, OTOS, CADM2, KCNK3, ARHGDIG, CLEC5A, FAM171A1, STUM, DUSP6, JPH3, ANXA2, HLA-DMA, KCNIP3, FLNC, FABP5, FCER1G, B3GNT7, HLA-DPB1, OLIG2, SLC8A2, ASIC1, UBE2S, DNM3, TNK2, PHYHIPL, MOXD1, CA9, MARCHF8, SDC4, CDHR1, KCNB1, NAP1L2, CHGA, RARRES2, DAAM2, MYT1, KCND2, ANXA5, KCNJ9, PLAU, GGTA1, MAST1, FOSL1, CCNA2, GADD45A, CCN1, DIRAS3, TENT5A, PLA2G5, UNC79, F3, SERPINA1, SEMA6B, BCL7A, C1QA, SHOX2, NOG, RRM2, HLA-DRA, PPIC, HOXB2, COL4A2, SPON1, SOCS2, MACROH2A2, ZYX, C1QL1, TUB, DCTD, ATOH8, GRIN1, NDN, MTURN, TPX2, CD24, GABBR2, COL8A1, GABRD, APOL4, NTSR2, PDLIM3, EFEMP2, BMP2, RGR, SLC7A14, DLL3, SPP1, G0S2, BCAN, GPX7, CCNB1, TSPOAP1, CCDC8, CCNB2, CXCR4, GBP2, OPHN1, SDC1, DUSP26, GPR27, PIPOX, OLFML3, LOX, PRR36, REPS2, NPNT, SYP, TNFRSF1A, VAMP5, FLNA, PIMREG, CALN1, OCIAD2, ARFGEF3, PDLIM4, ARPP21, ATCAY, TGFBI, CBLN1, TIMP1, HPSE2, HES5, TCIM, CSMD3, STX1B, PTTG1, TRIM67, CLCF1, CTHRC1, FBXL16, PGAP4, SMPD3, SLC25A27, NKAIN1, GFRA1, FSTL5, IGFBP2, CPVL, AQP1, CELF3, HSPA6, LGALS1, SLC1A1, IGFBP4, CLIC1, F13A1, CAMSAP3, LGR6, ATF3

Column: 13008_2023_92_MOESM1_ESM.xlsx-Sheet1-GAPDH
Caption: had survival information and 580 samples had complete clinical information. Glycolysis genes (Additional file **1**)  Additional file 1. Glycolysis genes download from the Molecular Signatures
Genes (290): GALK1, VCAN, MPI, PDHA2, IGFBP3, P4HA1, ACSS1, ALDOC, CHPF2, ENO2, NASP, GFUS, PDHA1, STC2, DSC2, RBCK1, XYLT2, CD44, SLC25A10, DEPDC1, HOMER1, NUP37, ERO1A, ISG20, AGL, GPR87, PPP2CB, CHST1, RANBP2, GPC3, PAXIP1, NUP50, ADORA2B, NUP210, CHST6, PKP2, BPNT1, PGAM2, CACNA1H, CITED2, HK1, GFPT1, NUP35, ADPGK, NUP214, PDK3, KIF20A, ADH5, GAPDHS, PGM2L1, MED24, LCT, B3GNT3, COG2, NDC1, GAL3ST1, PFKFB4, GNE, ADH7, CHST12, TPBG, COL5A1, IDH1, KDELR3, PPP2R1B, NUP133, PRKACB, NUP160, HK3, LDHA, IDUA, NDUFV3, NOL3, HDLBP, MIOX, FBP2, NUP58, FOXK2, ALDH3A1, NUP85, SLC4A1, MERTK, SDC1, NUP188, LDHB, TFF3, ADH1C, HAX1, B4GALT4, SDC3, HS6ST2, PLOD1, ANGPTL4, GPC1, EXT2, PGK2, PKLR, SEC13, PRPS1, CLN6, NUP93, MET, HS2ST1, ALDH3A2, LDHAL6B, PCK1, AAAS, PPP2R1A, EFNA3, ME1, SAP30, B4GALT7, NUP155, SOX9, PLOD2, FBP1, PHKA2, SPAG4, GPI, GYS2, ALDOB, LHX9, PFKFB2, B4GALT1, ANG, STC1, GOT1, ZNF292, GOT2, EGLN3, VEGFA, ELF3, ALDH9A1, AGRN, PAM, GLRX, NT5E, HSPA5, PFKL, MIF, PPP2R5D, ENO1, VLDLR, G6PC1, GPC4, B3GAT1, EGFR, PFKFB1, ACSS2, DPYSL4, ALDH2, CAPN5, PGAM1, ADH1A, CHST4, BIK, GYS1, ADH1B, LDHAL6A, FKBP4, CDK1, GALK2, AK4, SLC37A4, LDHC, PRKACA, G6PC2, EXT1, TXN, TPST1, RRAGD, BPGM, PGK1, AKR1A1, TALDO1, PMM2, ALDOA, DLAT, MDH2, HK2, NUP42, ME2, PFKP, SEH1L, PYGL, PDHB, ALDH7A1, NUP43, SOD1, ABCB6, PYGB, AK3, GUSB, COPB2, PRKACG, SRD5A3, QSOX1, GCK, POLR3K, CLDN9, PGAM4, TGFBI, ALDH3B1, SLC16A3, CENPA, LHPP, PGLS, PC, PGM2, NSDHL, ALDH3B2, TGFA, PGP, GCKR, PKM, SDHC, ENO3, IL13RA1, HMMR, CHPF, GCLC, POM121C, NUP205, SDC2, B4GALT2, FAM162A, FOXK1, NUP98, KIF2A, PPFIA4, B3GALT6, PSMC4, GALM, NDST3, NANP, CHST2, PPP2CA, UGP2, DLD, P4HA2, STMN1, DDIT4, POM121, PGM1, CXCR4, ALDH1B1, PFKM, CASP6, GNPDA2, GMPPB, ARTN, PFKFB3, MXI1, RPE, GNPDA1, ALG1, NUP88, B3GAT3, PCK2, TPI1, ADH6, GLCE, CTH, SLC35A3, RAE1, G6PD, ECD, ALDH1A3, NUP54, AURKA, DCN, RARS1, CLDN3, ADH4, GMPPA, ARPP19, NUP153, TKTL1, PPIA, NUP107, IER3, NUP62, CYB5A, MDH1, GALE, ANKZF1, TPR, FUT8, SLC25A13, IRS2
